Source: Rummagene, which extracts columns of genes from supplementary tables. Genes are given as human symbols even where the study used another organism, and not in the table's order.

Genes (37): SLC25A29 SLC25A16 SLC25A22 SLC25A14 SLC25A6 SLC25A2 SLC25A33 SLC25A24 SLC25A48 SLC25A26 SLC25A1 SLC25A34 SLC25A36 SLC25A23 SLC25A35 SLC25A44 SLC25A13 SLC25A53 SLC25A10 SLC25A28 SLC25A45 SLC25A27 SLC25A39 SLC25A42 SLC25A18 SLC25A43 SLC25A4 SLC25A3 SLC25A15 SLC25A21 SLC25A25 SLC25A51 SLC25A32 SLC25A19 SLC25A12 SLC25A37 SLC25A11
Column: 12967_2022_3756_MOESM1_ESM.xlsx-Table_S1-Table_S1_Mitochondrial_solute_transporter_family_25_differentially_expressed_genes_in_pancreatic_cancer
Caption: The TCGA-PAAD cohort was collected (**1**)  Additional file 1: Table. S1. Mitochondrial solute transporter family 25 differentially expressed genes in pancreatic cancer. Table. S2. 10 SLC25A genes by Lasso-cox. Table. S3. The top 10 most relevant transcription factors for SLC25A11, SLC25A29 and SLC25A44

Genes (10): SLC25A27 SLC25A14 SLC25A44 SLC25A4 SLC25A29 SLC25A34 SLC25A24 SLC25A6 SLC25A45 SLC25A11
Column: 12967_2022_3756_MOESM1_ESM.xlsx-Table_S2-Table_S2_10_SLC25_genes_by_Lasso-cox

Genes (11): POU2F2 SCX ANHX ZNF324 ZGPAT ZMAT1 PAX8 PIN1 TF NKX2-1 BRF2
Column: 12967_2022_3756_MOESM1_ESM.xlsx-Table_S3-Unnamed_1

Paper: PMC9746138
